Gene lists read by software from the paper's tables and supplementary files (Rummagene). Names were converted to human gene symbols, whatever the organism studied; row order is not kept.

Genes (1065): AAK1, AAMDC, AARS1, AASS, ABCA7, ABCF1, ABI1, ABLIM1, ACACB, ACBD3, ACBD5, ACSL3, ACSL4, ACTA1, ACTB, ACTC1, ACTG1, ACTN4, ADAM23, ADAMTS9, ADAMTSL1, ADCY5, ADD3, ADGRB2, ADI1, ADM, ADPRHL1, ADSS1, AFDN, AFF4, AFG3L2, AGO2, AGPAT4, AHNAK2, AK1, AK4, AKAP13, AKR1A1, ALDOA, ALDOC, ALKBH5, ALPK2, ALPK3, AMD1, ANGPT1, ANK3, ANKRD1, ANKRD11, ANKRD12, ANKRD37, ANP32A, ANP32B, ANP32E, ANXA2, ANXA5, APLP2, APOBEC2, APOE, APPL1, AREG, ARF1, ARG2, ARHGAP35, ARHGAP45, ARHGAP5, ARID1B, ARID5A, ARID5B, ARL4A, ARL6IP1, ARLN, ARMCX3, ARPC5, ARPP19, ASAP1, ASPN, ATF1, ATF3, ATF4, ATP13A3, ATP1A1, ATP1B1, ATP2A2, ATP2B1, ATP2B4, ATP5F1D, ATP5F1E, ATP5MC1, ATP6V0E1, ATP6V1D, ATP6V1G1, B3GALNT1, BAG3, BAG5, BAMBI, BAZ1B, BCAM, BCAR1, BCOR, BEX1, BEX3, BEX4, BGN, BHLHE40, BMP5, BNIP2, BNIP3, BNIP3L, BOD1, BOD1L1, BRD2, BRD4, BRI3, BTG1, BTG2, BUD31, BZW1, C11orf96, C12orf75, C19orf53, C1orf21, CACNB2, CADM1, CALCOCO1, CALD1, CALM1, CALM2, CALU, CANX, CAP2, CAPZA2, CARS1, CAST, CAV1, CAV2, CBX3, CBX4, CBX6, CCBE1, CCDC107, CCDC141, CCDC174, CCDC28B, CCDC47, CCDC6, CCDC80, CCDC93, CCL2, CCL21, CCN1, CCND2, CCSER2, CCT2, CD164, CD2AP, CD36, CD55, CD63, CDC37L1, CDC42, CDC42EP3, CDC73, CDCA2, CDH2, CDK18, CDK2AP2, CDV3, CDYL, CEBPB, CEBPD, CEBPG, CEBPZ, CEP85L, CFDP1, CFL2, CFLAR, CGGBP1, CHD7, CHMP4B, CIB1, CILP, CITED2, CLIC1, CLIC4, CMC2, CNBP, CNIH4, CNN1, CNOT1, COL14A1, COL18A1, COL1A1, COL1A2, COL3A1, COL4A5, COL5A1, COL6A2, COL6A3, COPS2, COQ8A, CORIN, COX17, COX20, COX6A1, COX7A2, COX7C, CPEB4, CPNE3, CPNE5, CRYAB, CSNK1A1, CSNK2A1, CSRNP1, CSRP1, CSRP3, CTNNA1, CTNNAL1, CTSB, CUEDC2, CUL3, CUX1, CWC15, CXCL12, CXCL8, CYB5A, CYB5R1, CYC1, CYCS, CYFIP2, CYSTM1, CYTH3, DAB2IP, DAPK3, DARS1, DBI, DCN, DDIT3, DDIT4, DDX18, DDX21, DDX24, DDX39A, DDX3X, DECR1, DES, DGKD, DHCR24, DIAPH1, DICER1, DIP2B, DIXDC1, DKK3, DLGAP4, DLK1, DNAJA1, DNAJB1, DNAJB4, DNAJB6, DNAJC1, DNAJC21, DNAJC3, DOT1L, DPYSL3, DSP, DSTN, DUSP8, DYNC1I2, DYNC1LI2, DYNC2I1, DYRK1A, ECE1, ECH1, EEA1, EFHD2, EFNB3, EGLN1, EGLN3, EID1, EIF1, EIF1AX, EIF1B, EIF2S2, EIF3A, EIF3J, EIF4A2, EIF4G2, EIF5, EIF5B, ELN, EMILIN2, EMP2, EMP3, ENAH, ENO1, ENO2, ENO3, EPC1, EPHB3, EPM2AIP1, EPRS1, ERBB2, ERBB4, ERICH1, ERO1A, ESRRA, ETFB, ETS2, EZR, FABP3, FAM110C, FAM133B, FAM162A, FAM177A1, FAM219A, FBH1, FBL, FBLN1, FBN2, FBXW11, FDPS, FEM1B, FEM1C, FERMT2, FGF12, FGF18, FGFR1, FH, FHIP1A, FHL2, FITM1, FKBP3, FLNA, FLNB, FLNC, FMC1, FMNL2, FN1, FN3K, FNBP1, FNBP1L, FNBP4, FNDC3B, FNIP1, FNIP2, FOXJ3, FOXO3, FRY, FSD2, FSTL3, FTH1, FTL, FUNDC2, FXR1, FXYD6, FYTTD1, FZD1, G0S2, GADD45A, GADD45B, GADD45G, GAMT, GAPDH, GATA6, GATB, GBE1, GCNT2, GFPT1, GGNBP2, GJC1, GLRX2, GLUL, GMPR, GNAI3, GNAS, GNB1, GNG11, GNL3, GOLGA4, GP1BB, GPAT3, GPD1L, GPI, GPNMB, GPR22, GPS2, GPT2, GPX4, GRB10, GRN, GRPEL1, GSPT1, GSTK1, GUCY1A2, GUK1, H1-0, H2AZ1, H2BC5, H3-3B, HACD1, HAND2, HBEGF, HCFC1R1, HDLBP, HEPH, HERPUD1, HILPDA, HIPK3, HIVEP2, HK2, HLA-C, HMGN1, HMGN3, HNRNPA0, HNRNPC, HNRNPDL, HNRNPH3, HOOK3, HP1BP3, HSF2, HSP90AA1, HSP90AB1, HSP90B1, HSPA9, HSPB1, HSPB2, HSPB3, HSPB6, HSPB7, HSPD1, HSPH1, IARS1, ICE1, IER3, IFITM3, IFRD1, IGF1, IGF1R, IGF2, IGF2BP2, IGFBP2, IGFBP5, IGFBP7, IL1RAP, IL32, INHA, INPP4B, INSIG2, INSR, IPO7, IQGAP1, IRS2, IRX3, ITGB1, ITGB1BP2, IVD, JAZF1, JMJD6, JUN, JUNB, JUND, KCMF1, KDELR2, KDM3A, KDM4B, KDM5B, KIF1A, KIF5B, KIFAP3, KLF13, KLF6, KLF7, KLHDC3, KMT2A, KMT2C, KMT2E, KPNA1, KPNA4, KRT18, KRT19, KTN1, LAMA2, LAMA4, LAMB1, LAMB2, LAPTM4A, LAPTM4B, LARP1B, LARP6, LCOR, LDB3, LDHA, LEPROTL1, LGALS1, LGALS3BP, LITAF, LLPH, LMAN1, LMCD1, LMNA, LNPK, LPCAT4, LPIN2, LRRC10, LRRFIP1, LSM14A, LUC7L, LUC7L2, LUC7L3, LUM, LUZP1, MAP1LC3B, MAP2K1, MAP3K20, MAP4, MAPK6, MAPKAPK3, MARCHF3, MAVS, MBNL1, MBNL2, MBTPS1, MCL1, MDH2, MED4, MEF2A, METAP2, MFAP2, MFAP4, MGAT4B, MGP, MGST3, MIDN, MIER1, MIF, MIMS1, MINDY2, MMAB, MMP15, MMP2, MORC3, MORF4L1, MRC2, MRPL12, MRPL28, MRPS6, MRPS7, MSANTD3, MSANTD4, MSRB2, MT1G, MTHFD2, MTPN, MTR, MTUS2, MXI1, MXRA7, MYADM, MYBPC3, MYH10, MYH7, MYH7B, MYH9, MYL12A, MYL12B, MYL3, MYL4, MYL7, MYL9, MYLK3, MYO1E, MYOCD, MYPN, MYZAP, MZT2A, N4BP3, NACA, NAMPT, NAP1L1, NAP1L3, NARS1, NAV1, NCOR2, NCS1, NDRG1, NDUFA13, NDUFA6, NDUFAF4, NDUFB2, NDUFB7, NDUFB8, NDUFS2, NDUFS6, NDUFV1, NEDD9, NEK7, NEXN, NFAT5, NFE2L2, NFIA, NFIL3, NFX1, NGLY1, NID2, NIFK, NIPBL, NMB, NNMT, NNT, NOL3, NPC2, NPEPPS, NPM1, NPPA, NPPB, NR1D1, NR3C1, NREP, NRP1, NSRP1, NUCLEOLIN, NUDC, NUDT4, NUFIP2, NUP58, NUPR1, OAZ1, OPHN1, OPTN, OSBPL8, OSER1, OTUD1, OXSR1, P2RX1, P4HA1, P4HA2, PABPC1, PABPC4, PACSIN2, PAFAH1B1, PAFAH1B2, PAG1, PAK2, PALM2AKAP2, PALMD, PAM, PANK3, PAPOLA, PARP1, PATL1, PBX1, PCBP1, PCDH20, PCGF5, PCSK7, PDCD10, PDIA6, PDK1, PDK3, PDK4, PDLIM3, PDLIM7, PDP1, PDXK, PEA15, PEBP1, PFDN2, PFKFB3, PFKP, PGAM1, PGAM2, PGK1, PHACTR1, PHAX, PHF3, PHKB, PHLDA1, PHLDA3, PICALM, PIM1, PJA2, PKM, PKP2, PLCXD3, PLEC, PLEKHB2, PLEKHO1, PLIN2, PLK2, PLOD1, PLOD2, PLP2, PMEPA1, PMP22, PMVK, PNKD, PNPLA8, POLE4, POMP, POSTN, PPFIBP1, PPIG, PPM1K, PPP1CB, PPP1R12A, PPP1R12B, PPP1R14B, PPP1R15A, PPP1R15B, PPP1R1A, PPP1R1C, PPP1R3B, PPP1R3C, PPP2R2A, PPP3CA, PPP4R2, PRDX1, PRDX5, PRKAA2, PRKAB2, PRMT2, PRNP, PRP4K, PRPF38B, PRRC2C, PRXL2A, PSD3, PSMA7, PSMB1, PSMB6, PSMD12, PTGDS, PTGER3, PTGES3, PTMA, PTPN12, PTTG1IP, PUM1, QPRT, RAB14, RAB21, RAB2A, RAB7A, RABEP1, RAC1, RAI14, RAN, RAP1A, RAP1B, RASSF8, RBM17, RBM24, RBM27, RBM39, RBM8A, RBP1, RBPJ, RBPMS, RCAN1, RCAN2, RCSD1, RDX, REST, REV1, RHEB, RHOA, RHOBTB3, RHOQ, RICTOR, RIOK3, RLF, RMND5A, RND3, RNF114, RNF126, RNF207, RNF24, RNF6, RNMT, RNPS1, ROBO1, ROCK1, ROR1, RORA, RRAGC, RRAGD, RRAS, RRBP1, RSBN1, RSF1, RSL1D1, RSL24D1, RSRC2, RTL8C, RTN3, RTN4, RWDD1, RYBP, S100A10, S100A11, S100A13, S100A4, SACS, SAMD4A, SAP18, SAP30, SARAF, SBDS, SCD, SCP2, SCUBE3, SEC61B, SEC61G, SEC62, SELENOM, SELENOS, SELENOW, SEPTIN7, SERBP1, SERF2, SERP1, SERPINE1, SERPINE2, SERPINF1, SERPINH1, SERTAD1, SERTAD2, SESN2, SET, SETD2, SETD5, SGIP1, SGMS2, SH3BGRL3, SH3GLB1, SH3PXD2A, SH3RF2, SHOC2, SIAH2, SIK2, SIKE1, SINHCAF, SIPA1L1, SKIL, SLC16A1, SLC16A3, SLC1A3, SLC1A4, SLC20A1, SLC25A11, SLC25A24, SLC25A36, SLC26A2, SLC27A6, SLC2A1, SLC2A3, SLC38A1, SLC38A2, SLC39A14, SLC3A2, SLC5A1, SLC5A3, SLC6A8, SLC7A1, SLCO3A1, SLK, SLMAP, SLTM, SMAP1, SMARCA1, SMDT1, SMG1, SMNDC1, SMYD1, SNAP91, SNTA1, SNW1, SNX6, SOCS3, SON, SORBS2, SOX4, SPAG9, SPARC, SPARCL1, SPART, SPATS2L, SPCS3, SPEN, SPHKAP, SPIRE1, SPRED1, SPRY1, SPTSSA, SPTY2D1, SQSTM1, SRP14, SRPK2, SRRM1, SRRM2, SRSF10, SRSF3, SRSF5, SSR3, SSR4, ST13, ST3GAL1, ST6GAL1, STAU1, STBD1, STC2, STK17A, STOX2, STX2, STX3, SUB1, SUCO, SWAP70, SYF2, SYNCRIP, SYNM, SZRD1, TAF1D, TAGLN, TANC1, TARS1, TARS3, TAX1BP1, TBC1D1, TBCA, TBL1XR1, TCAP, TCEA1, TECRL, TENT5A, TES, TESC, TET2, TFG, TFPI2, TFRC, TGFBI, THBS1, THRAP3, TIMM44, TIMP1, TIMP3, TLK1, TLN1, TMBIM6, TMED10, TMEM258, TMEM47, TMF1, TMSB10, TMSB4X, TNFRSF10B, TNFRSF12A, TNIP1, TNNC1, TNNI1, TNNI3, TNNI3K, TNNT2, TNS1, TOM1L2, TOMM20, TOP1, TOP2B, TP53BP2, TPD52, TPI1, TPM1, TPM2, TPM4, TPT1, TRA2A, TRA2B, TRAK2, TRIB1, TRIM24, TRIM44, TRIM54, TRIM63, TRIO, TSC22D1, TSPAN2, TTC3, TTN, TUBA1A, TUBA4A, TUFM, TUT4, TXLNB, TXLNG, TXNIP, UBA52, UBC, UBE2B, UBE2I, UBE3A, UBN1, UBXN4, UGCG, UGP2, UNC45B, UPP1, USP15, USP22, USP28, USP32, USP34, USP47, USP53, VAPA, VCAM1, VCAN, VCL, VDAC1, VDAC2, VEGFA, VIM, VKORC1, VLDLR, VPS26C, VPS35, VSTM2L, WAC, WASF2, WASL, WBP11, WDR1, WDR33, WDR43, WDR45B, WEE1, WHAMM, WSB1, WTAP, XBP1, XPO4, XPOT, YAF2, YARS1, YBX3, YTHDC1, YWHAE, YWHAG, YWHAH, YWHAQ, YWHAZ, YY1, ZBTB43, ZC3H15, ZCCHC24, ZEB1, ZFAND3, ZFAND5, ZFP36, ZFP91, ZMIZ1, ZNF106, ZNF292, ZNF639, ZNF770, ZRANB1
Column: 41467_2023_43312_MOESM5_ESM.xlsx-CM5_HF_vs_control-Supplementary_Table_2_Differentially_expressed_genes_in_CM5_heart_failure_vs_control; 41467_2023_43312_MOESM5_ESM.xlsx-CM5_HF_vs_control-Unnamed_7
Caption: transcriptionally distinct clusters in both control and CI organoids (Fig. 5C, D, Supplementary Data **2**)  Supplementary Data 2

Genes (75): ACOT13, ADCY5, AHNAK2, ALPK3, APOE, ATP2A2, BNIP3, C11orf96, CCDC88A, CLCN3, COL14A1, COL1A1, COL1A2, COL3A1, CPNE5, DCTN6, DPYSL3, EGLN3, ELN, ENO1, EPM2AIP1, ERBB2, FGF12, FTL, GAPDH, HIKESHI, HSPB3, ID1, ID3, IGF1, IGF2, IGFBP2, IGFBP5, IL32, LAMA4, LDHA, LGALS1, MFAP2, MGP, MGST3, MIF, MMP2, MYBPC3, MYH7, MYL2, MYL3, MYL4, MYL7, NOVA1, NPPB, PGK1, PLCG2, POSTN, PTCD3, PYGB, RUNX1T1, S100A11, SDHD, SERPINE2, SKIL, SLC16A3, SLC6A8, SNRPD3, SPARC, TAGLN, TFRC, TGFBI, TIMP1, TIMP3, TMED9, TPI1, TSC22D1, TTN, TXNIP, VEGFA
Column: 41467_2023_43312_MOESM5_ESM.xlsx-CM6_HF_vs_control-Supplementary_Table_2_Differentially_expressed_genes_in_CM6_heart_failure_vs_control; 41467_2023_43312_MOESM5_ESM.xlsx-CM6_HF_vs_control-Unnamed_7
Caption: transcriptionally distinct clusters in both control and CI organoids (Fig. 5C, D, Supplementary Data **2**)  Supplementary Data 2

Genes (826): ACAT2, ACTA2, ACTC1, ACTN1, ACTN4, ADAM12, AGT, AGXT2, AHI1, AHNAK, AKAP12, AKAP9, AKR1C1, ANAPC11, ANGPTL1, ANKH, ANKRD1, ANKRD11, ANKRD12, ANLN, ANO1, ANP32B, ANP32E, ANXA1, ANXA11, ANXA2, ANXA5, APOC1, APOE, AREG, ARGLU1, ARHGAP11A, ARHGAP28, ARID1B, ARID5B, ARL6IP1, ARLN, ARPC1B, ASAH1, ASPM, ASPN, ATAD2, ATAD5, ATF3, ATP5MC2, AURKB, B2M, BARD1, BAZ1B, BCL2A1, BDKRB1, BEX3, BGN, BIRC5, BNIP3, BRCA1, BRCA2, BST2, BTF3, BTG2, BUB1, BUB1B, BUB3, C11orf96, C1R, C1S, C21orf58, C3, C7, CADM1, CALD1, CALM2, CAPN2, CARHSP1, CAV1, CAVIN1, CBLB, CBX5, CCBE1, CCDC102B, CCDC14, CCDC18, CCDC80, CCDC88A, CCL2, CCL21, CCL22, CCN1, CCN2, CCNA2, CCNB1, CCNB2, CCNL1, CD44, CD9, CD99, CDC20, CDCA3, CDCA4, CDH11, CDH2, CDK1, CDK5RAP2, CDKN1C, CDKN3, CDT1, CEBPB, CEBPD, CENPE, CENPF, CENPH, CENPK, CENPM, CENPN, CENPQ, CENPU, CENPW, CENPX, CEP135, CEP55, CEP57, CFH, CFL1, CHAF1A, CHD9, CHEK1, CILP, CILP2, CIP2A, CKAP2, CKAP2L, CKAP4, CKAP5, CKM, CKS1B, CKS2, CLDN4, CLIC1, CLSPN, CMYA5, CNTLN, CNTN4, CNTRL, COL12A1, COL14A1, COL15A1, COL16A1, COL18A1, COL1A1, COL1A2, COL3A1, COL4A1, COL4A2, COL4A5, COL4A6, COL5A1, COL5A2, COL5A3, COL6A1, COL6A2, COL6A3, COL8A1, COLEC11, COMMD4, COMP, COX8A, COXFA4L2, CPAP, CRABP2, CRLF1, CRYAB, CRYBG3, CSE1L, CSRP2, CSRP3, CST3, CTSC, CXCL1, CXCL12, CXCL14, CXCL2, CXCL3, CXCL6, CXCL8, CYBA, CYGB, CYP1B1, DDX17, DDX39A, DDX5, DDX51, DDX60L, DEK, DEPDC1, DES, DHFR, DHRS3, DIAPH3, DIO3, DLG1, DLGAP5, DNAJC9, DNMT1, DPT, DPYSL3, DSP, DST, DTL, DTYMK, DUT, ECT2, EDIL3, EDNRA, EGFL7, EGR1, EIF2AK2, EIF4EBP1, ELF3, ELN, EMILIN1, EMP1, EMP2, ENC1, ENO1, ENPP1, EPAS1, EPSTI1, ERO1A, ESCO2, EXOSC8, EZH2, FABP5, FAM111A, FAM13C, FAM162A, FANCD2, FANCI, FAP, FBLN1, FBLN2, FBLN5, FBN1, FBXO5, FDPS, FEN1, FHL2, FHL3, FIBIN, FILIP1L, FKBP10, FLNA, FN1, FNDC1, FNDC3B, FOS, FOSB, FOXM1, FOXP1, FTH1, FTL, FUS, FXYD5, FXYD6, GADD45A, GADD45B, GAPDH, GARS1, GBP1, GBP4, GEM, GGH, GINS2, GMNN, GOLGB1, GPC3, GPI, GPRC5A, GPX3, GSN, GTSE1, GUCY1A1, GXYLT2, H1-10, H1-2, H1-3, H1-4, H1-5, H2AC11, H2AC12, H2AC20, H2AX, H2AZ1, H2AZ2, H3-3B, H3C2, H3C4, H3C8, H4C3, HAND2, HAS2, HCFC1R1, HELLS, HERC5, HERC6, HES1, HES4, HEY1, HEY2, HEYL, HGF, HHIP, HIRIP3, HJURP, HLA-A, HLA-B, HLA-C, HLA-DRB1, HLA-E, HMCN1, HMGB1, HMGB2, HMGB3, HMGN2, HMGXB4, HMMR, HNRNPA1, HNRNPA2B1, HNRNPA3, HNRNPD, HNRNPR, HOPX, HP1BP3, HSP90AA1, HSP90AB1, HSPB6, HSPG2, ICAM1, ID1, ID3, IER2, IER3, IFI16, IFI27, IFI35, IFI44, IFI44L, IFI6, IFIH1, IFIT1, IFIT2, IFIT3, IFITM1, IFITM2, IFITM3, IGDCC3, IGF1, IGF2, IGFBP2, IGFBP3, IGFBP5, IGFBP6, IGFBP7, IL1R1, IL32, IL6ST, INHBA, IQGAP1, IRF1, IRF7, IRF9, ISG15, ISYNA1, ITGA1, ITGA5, ITGA8, ITGAV, ITGB1, ITGB3BP, ITIH5, JPT1, JUNB, KCNE4, KCNE5, KCNG1, KIF11, KIF14, KIF15, KIF20A, KIF20B, KIF22, KIF23, KIF2C, KIF4A, KIF5B, KIFC1, KLF6, KLHDC8B, KNL1, KPNA2, KPNB1, KRT19, KRT8, LAMB1, LAMC3, LAMP5, LAP3, LBR, LDHA, LGALS1, LGALS3, LGALS3BP, LGALS9, LHFPL6, LIFR, LIG1, LMAN1, LMCD1, LMNA, LMNB1, LMNB2, LMO4, LOX, LOXL2, LRP1, LRP11, LRRFIP1, LSM3, LSM4, LSM5, LTBP1, LTBP2, LUC7L3, LUM, LY6E, MACF1, MACROH2A1, MAD2L1, MAFB, MAGED2, MAML2, MAP3K8, MAP4K4, MASP1, MCM10, MCM3, MCM4, MCM5, MCM6, MCM7, MDK, MEF2C, MELK, MFAP2, MFAP4, MGME1, MGP, MICAL2, MIF, MIS18BP1, MKI67, MMP2, MMS22L, MOXD1, MRC2, MSC, MSH2, MT1E, MT1X, MT2A, MTHFD2, MX1, MX2, MXD3, MXRA5, MYBL2, MYDGF, MYH7, MYH9, MYL2, MYL3, MYL4, MYL7, MYL9, MYLK, N4BP2L2, NACA, NAMPT, NASP, NAV3, NBL1, NCAPD2, NCAPD3, NCAPG, NCAPG2, NCAPH, NCOA7, NDC80, NDRG2, NES, NFE2L2, NFIA, NFKB1, NFKBIA, NFKBIZ, NGFR, NICOL1, NID1, NINJ1, NKAIN4, NKTR, NKX3-1, NMI, NNMT, NOTCH3, NPC2, NPM1, NPPA, NPPB, NPW, NR1H4, NR2F1, NREP, NRK, NRP2, NSD2, NTM, NUCKS1, NUDT1, NUF2, NUPR1, NUSAP1, OAS1, OAS2, OAS3, OAZ2, OGN, OLR1, ORC6, OST4, P4HA1, P4HA2, P4HB, PALLD, PAPPA, PAPPA2, PARP1, PARP14, PARP9, PBK, PCDH9, PCLAF, PCNA, PCOLCE, PDE4B, PDGFRA, PDGFRB, PDLIM3, PGAM1, PGF, PGK1, PHF19, PHGDH, PHIP, PHLDA2, PIEZO2, PIK3R1, PIM3, PKM, PLA2G5, PLAAT4, PLAC9, PLAGL1, PLAUR, PLCG2, PLEC, PLEKHA4, PLN, PLOD1, PLOD2, PLP2, PLPP3, PLS3, PLSCR1, PLTP, PLXDC1, PLXDC2, PMAIP1, PMP22, PNISR, PNPT1, PNRC1, POLA1, POLD3, POSTN, PPP1R14A, PRC1, PRDX4, PRELP, PRKAR2B, PRKDC, PROCR, PRP4K, PRR11, PRRX1, PRSS23, PRXL2A, PSIP1, PSMB8, PSMB9, PSME1, PSME2, PTCH1, PTGDS, PTGES, PTGIS, PTGS2, PTK7, PTMA, PTMS, PTN, PTPRD, PTTG1, PTX3, PXDN, QSOX1, RAB11FIP1, RACGAP1, RAD21, RAD51AP1, RAMP1, RAN, RANBP1, RARRES1, RARRES2, RBBP7, RBM39, RBP1, RCAN1, REL, RELN, RFC1, RFC3, RFC4, RGS16, RGS5, RHOBTB3, RHOU, RIGI, RIPK2, RNF213, ROBO2, RRBP1, RRM1, RRM2, RSPO3, RSRP1, RUNX1, S100A13, S100A6, SACS, SAMD11, SAMD9, SAMHD1, SAT1, SCARB2, SCD, SEC61G, SELE, SELENOP, SEMA3E, SEPTIN6, SERF2, SERPINE1, SERPINF1, SERPINH1, SERTAD1, SGO1, SGO2, SHCBP1, SHFL, SHISA5, SIVA1, SKA2, SLC16A1, SLC16A3, SLC25A37, SLC25A4, SLC25A5, SLC4A7, SLC6A8, SLC7A2, SLF2, SMC1A, SMC2, SMC3, SMC4, SNRPB, SNRPD1, SNRPG, SOCS3, SOD2, SOD3, SP100, SP110, SPAG9, SPARC, SPC24, SPC25, SPDL1, SPTBN1, SQSTM1, SRPX, SRSF10, SRSF2, SRSF3, SRSF7, SSC5D, ST6GAL2, STAT1, STAT2, STAT3, STMN1, STMN2, SULF2, SULT1C4, SUPT16H, SYNE1, SYNE2, SYNJ2, TACC3, TAGLN, TAGLN2, TAP1, TBX3, TCF21, TCIM, TECRL, TENT5A, TES, TFPI2, TFRC, TGFB1, TGFB1I1, TGFBI, TGFBR3, THBS1, THBS2, THBS4, THY1, TIMP1, TIMP3, TK1, TLN1, TMEM106C, TMEM141, TMEM150A, TMEM176A, TMEM204, TMEM45A, TMEM97, TMPO, TMSB15A, TMSB4X, TNC, TNFAIP2, TNFAIP3, TNFAIP6, TNFAIP8, TNFRSF12A, TNFSF13B, TNNC1, TNNI1, TNNT2, TOP2A, TOPBP1, TPI1, TPM1, TPX2, TRIM22, TRIM59, TRIO, TSC22D3, TSHZ2, TSPAN2, TSPO, TTK, TTN, TTYH1, TUBA1A, TUBA1B, TUBA1C, TUBB, TUBB2A, TUBB4B, TUBB6, TXNIP, TYMS, UACA, UBE2C, UBE2L6, UBE2S, UBE2T, UCHL1, UNC5B, USP1, USP18, VCAM1, VCAN, VCL, VEGFA, VIM, VKORC1, VMP1, VRK1, WDR76, WSB1, XAF1, XRCC2, XRCC5, YWHAZ, ZEB2, ZFP36, ZFP36L1, ZNF93, ZRANB2, ZWINT
Column: 41467_2023_43312_MOESM6_ESM.xlsx-All_DEGs-Supplementary_Table_3_Differentially_expressed_genes_in_each_fibroblast_cluster
Caption: COL1A1-positive and GFP-positive cells from the control and CI organoids (Fig. 6A, Supplementary Data **3**)  Supplementary Data 3

Genes (816): ACAT2, ACTA2, ACTC1, ACTN1, ACTN4, ADAM12, AGT, AHI1, AHNAK, AKAP12, AKAP9, AKR1C1, ANAPC11, ANGPTL1, ANKH, ANKRD1, ANLN, ANO1, ANP32B, ANP32E, ANXA1, ANXA2, ANXA5, APOC1, APOE, AREG, ARGLU1, ARHGAP11A, ARHGAP28, ARID1B, ARID5B, ARL6IP1, ARLN, ARPC1B, ASAH1, ASPM, ASPN, ATAD2, ATAD5, ATF3, ATP5MC2, AURKB, B2M, BARD1, BAZ1B, BCL2A1, BDKRB1, BEX3, BGN, BIRC5, BNIP3, BRCA1, BRCA2, BST2, BTF3, BTG2, BUB1, BUB1B, BUB3, C11orf96, C1R, C1S, C21orf58, C3, C7, CADM1, CALD1, CALM2, CAPN2, CARHSP1, CAV1, CAVIN1, CBLB, CBX5, CCBE1, CCDC102B, CCDC14, CCDC18, CCDC80, CCDC88A, CCL2, CCN1, CCN2, CCNA2, CCNB1, CCNB2, CCNL1, CD44, CD9, CD99, CDC20, CDCA3, CDCA4, CDH11, CDH2, CDK1, CDK5RAP2, CDKN1C, CDKN3, CDT1, CEBPB, CEBPD, CENPE, CENPF, CENPH, CENPK, CENPM, CENPN, CENPQ, CENPU, CENPW, CENPX, CEP135, CEP55, CEP57, CFH, CFL1, CHAF1A, CHD9, CHEK1, CILP, CILP2, CIP2A, CKAP2, CKAP2L, CKAP4, CKAP5, CKM, CKS1B, CKS2, CLDN4, CLIC1, CLSPN, CMYA5, CNTLN, CNTN4, CNTRL, COL12A1, COL14A1, COL15A1, COL16A1, COL18A1, COL1A1, COL1A2, COL3A1, COL4A1, COL4A2, COL4A5, COL4A6, COL5A1, COL5A2, COL5A3, COL6A1, COL6A2, COL6A3, COL8A1, COLEC11, COMMD4, COMP, COX8A, COXFA4L2, CPAP, CRABP2, CRLF1, CRYAB, CRYBG3, CSE1L, CSRP2, CSRP3, CST3, CTSC, CXCL1, CXCL12, CXCL14, CXCL2, CXCL3, CXCL6, CXCL8, CYBA, CYGB, CYP1B1, DDX17, DDX39A, DDX5, DDX60L, DEK, DEPDC1, DES, DHFR, DHRS3, DIAPH3, DIO3, DLG1, DLGAP5, DNAJC9, DNMT1, DPT, DPYSL3, DSP, DST, DTL, DTYMK, DUT, ECT2, EDIL3, EDNRA, EGFL7, EGR1, EIF2AK2, EIF4EBP1, ELF3, ELN, EMILIN1, EMP1, EMP2, ENC1, ENO1, ENPP1, EPAS1, EPSTI1, ERO1A, ESCO2, EXOSC8, EZH2, FABP5, FAM111A, FAM13C, FAM162A, FANCD2, FANCI, FAP, FBLN1, FBLN2, FBLN5, FBN1, FBXO5, FDPS, FEN1, FHL2, FHL3, FIBIN, FILIP1L, FKBP10, FLNA, FN1, FNDC1, FNDC3B, FOS, FOSB, FOXM1, FOXP1, FTH1, FTL, FUS, FXYD5, FXYD6, GADD45A, GADD45B, GAPDH, GBP1, GBP4, GEM, GGH, GINS2, GMNN, GOLGB1, GPC3, GPI, GPRC5A, GPX3, GSN, GTSE1, GUCY1A1, GXYLT2, H1-10, H1-2, H1-3, H1-4, H1-5, H2AC11, H2AC12, H2AC20, H2AX, H2AZ1, H2AZ2, H3-3B, H3C2, H3C4, H3C8, H4C3, HAND2, HAS2, HCFC1R1, HELLS, HERC5, HERC6, HES1, HES4, HEY1, HEY2, HEYL, HGF, HHIP, HIRIP3, HJURP, HLA-A, HLA-B, HLA-C, HLA-DRB1, HLA-E, HMCN1, HMGB1, HMGB2, HMGB3, HMGN2, HMGXB4, HMMR, HNRNPA1, HNRNPA2B1, HNRNPA3, HNRNPD, HNRNPR, HOPX, HP1BP3, HSP90AA1, HSP90AB1, HSPB6, HSPG2, ICAM1, ID1, ID3, IER2, IER3, IFI16, IFI27, IFI35, IFI44, IFI44L, IFI6, IFIH1, IFIT1, IFIT2, IFIT3, IFITM1, IFITM2, IFITM3, IGDCC3, IGF1, IGF2, IGFBP2, IGFBP3, IGFBP5, IGFBP6, IGFBP7, IL1R1, IL32, IL6ST, INHBA, IQGAP1, IRF1, IRF7, IRF9, ISG15, ISYNA1, ITGA1, ITGA5, ITGA8, ITGAV, ITGB1, ITGB3BP, ITIH5, JPT1, JUNB, KCNE4, KCNE5, KCNG1, KIF11, KIF14, KIF15, KIF20A, KIF20B, KIF22, KIF23, KIF2C, KIF4A, KIF5B, KIFC1, KLF6, KLHDC8B, KNL1, KPNA2, KPNB1, KRT18, KRT19, KRT8, LAMB1, LAMC3, LAMP5, LAP3, LBR, LDHA, LGALS1, LGALS3, LGALS3BP, LGALS9, LHFPL6, LIFR, LIG1, LMAN1, LMCD1, LMNA, LMNB1, LMNB2, LMO4, LOX, LOXL2, LRP1, LRRFIP1, LSM3, LSM4, LSM5, LTBP1, LTBP2, LUC7L3, LUM, LY6E, MACF1, MACROH2A1, MAD2L1, MAFB, MAGED2, MAML2, MAP3K8, MAP4K4, MASP1, MCM10, MCM3, MCM4, MCM5, MCM6, MCM7, MDK, MEF2C, MELK, MFAP2, MFAP4, MGME1, MGP, MICAL2, MIF, MIS18BP1, MKI67, MMP2, MMS22L, MOXD1, MRC2, MSC, MSH2, MT1E, MT1X, MT2A, MTHFD2, MX1, MX2, MXD3, MXRA5, MYBL2, MYDGF, MYH7, MYH9, MYL2, MYL3, MYL4, MYL7, MYL9, MYLK, N4BP2L2, NACA, NAMPT, NASP, NAV3, NBL1, NCAPD2, NCAPD3, NCAPG, NCAPG2, NCAPH, NCOA7, NDC80, NDRG2, NES, NFE2L2, NFIA, NFKB1, NFKBIA, NFKBIZ, NGFR, NICOL1, NID1, NINJ1, NKAIN4, NKTR, NKX3-1, NMI, NNMT, NOTCH3, NPC2, NPM1, NPPA, NPPB, NPW, NR1H4, NR2F1, NREP, NRK, NRP2, NSD2, NTM, NUCKS1, NUDT1, NUF2, NUPR1, NUSAP1, OAS1, OAS2, OAS3, OAZ2, OGN, ORC6, OST4, P4HA1, P4HA2, P4HB, PALLD, PAPPA, PARP1, PARP14, PARP9, PBK, PCDH9, PCLAF, PCNA, PCOLCE, PDE4B, PDGFRA, PDGFRB, PDLIM3, PGAM1, PGF, PGK1, PHF19, PHGDH, PHIP, PHLDA2, PIEZO2, PIK3R1, PIM3, PKM, PLA2G5, PLAAT4, PLAC9, PLAGL1, PLAUR, PLCG2, PLEC, PLEKHA4, PLN, PLOD1, PLOD2, PLP2, PLPP3, PLS3, PLSCR1, PLTP, PLXDC1, PLXDC2, PMAIP1, PMP22, PNISR, PNPT1, PNRC1, POLA1, POLD3, POSTN, PPP1R14A, PRC1, PRDX4, PRELP, PRKAR2B, PRKDC, PROCR, PRP4K, PRR11, PRRX1, PRSS23, PRXL2A, PSIP1, PSMB8, PSMB9, PSME1, PSME2, PTCH1, PTGDS, PTGES, PTGIS, PTGS2, PTK7, PTMA, PTMS, PTN, PTPRD, PTTG1, PTX3, PXDN, QSOX1, RAB11FIP1, RACGAP1, RAD21, RAD51AP1, RAMP1, RAN, RANBP1, RARRES1, RARRES2, RBBP7, RBM39, RBP1, RCAN1, REL, RELN, RFC1, RFC3, RFC4, RGS16, RGS5, RHOBTB3, RHOU, RIGI, RIPK2, RNF213, ROBO2, RRBP1, RRM1, RRM2, RSPO3, RSRP1, RUNX1, S100A13, S100A6, SACS, SAMD11, SAMD9, SAMHD1, SAT1, SCARB2, SCD, SEC61G, SELE, SELENOP, SEMA3E, SEPTIN6, SERF2, SERPINE1, SERPINF1, SERPINH1, SERTAD1, SGO1, SGO2, SH3BGRL3, SHCBP1, SHFL, SHISA5, SIVA1, SKA2, SLC16A1, SLC16A3, SLC25A37, SLC25A4, SLC25A5, SLC4A7, SLC6A8, SLC7A2, SLF2, SMC1A, SMC2, SMC3, SMC4, SNRPB, SNRPD1, SNRPG, SOCS3, SOD2, SOD3, SP100, SP110, SPAG9, SPARC, SPC24, SPC25, SPDL1, SPTBN1, SQSTM1, SRPX, SRSF10, SRSF2, SRSF3, SRSF7, SSC5D, ST6GAL2, STAT1, STAT2, STAT3, STMN1, STMN2, SULF2, SULT1C4, SUPT16H, SYNE1, SYNE2, SYNJ2, TACC3, TAGLN, TAGLN2, TAP1, TBX3, TCF21, TCIM, TECRL, TENT5A, TES, TFPI2, TFRC, TGFB1, TGFB1I1, TGFBI, TGFBR3, THBS1, THBS2, THBS4, THY1, TIMP1, TIMP3, TK1, TLN1, TMEM106C, TMEM141, TMEM176A, TMEM204, TMEM45A, TMEM97, TMPO, TMSB15A, TMSB4X, TNC, TNFAIP2, TNFAIP3, TNFAIP6, TNFAIP8, TNFRSF12A, TNFSF13B, TNNC1, TNNI1, TNNT2, TOP2A, TOPBP1, TPI1, TPM1, TPX2, TRIM22, TRIM59, TRIO, TSC22D3, TSHZ2, TSPAN2, TSPO, TTK, TTN, TTYH1, TUBA1A, TUBA1B, TUBA1C, TUBB, TUBB2A, TUBB4B, TUBB6, TXNIP, TYMS, UACA, UBE2C, UBE2L6, UBE2S, UBE2T, UCHL1, UNC5B, USP1, USP18, VCAM1, VCAN, VCL, VEGFA, VIM, VKORC1, VMP1, VRK1, WDR76, WSB1, XAF1, XRCC2, XRCC5, YWHAZ, ZEB2, ZFP36, ZFP36L1, ZNF93, ZRANB2, ZWINT
Column: 41467_2023_43312_MOESM6_ESM.xlsx-All_DEGs-Unnamed_7
Caption: COL1A1-positive and GFP-positive cells from the control and CI organoids (Fig. 6A, Supplementary Data **3**)  Supplementary Data 3

Genes (316): ABCA8, ABL2, ACBD3, ACTA2, ACTC1, ACTN1, ADAM12, ADAMTS1, ADD3, ADH5, AEBP1, AGT, AHNAK, AKAP12, ALCAM, ANO4, ANXA5, APLP2, ASPN, ASS1, ATP1B1, ATP5MC2, ATXN1, BGN, BHLHE41, C11orf96, C1R, C3, C7, CALM1, CCBE1, CCDC34, CCDC80, CD99, CDH11, CDKN2B, CEBPD, CERCAM, CFH, CILP, CILP2, CKAP4, CKM, CLDN4, CLEC2B, CMYA5, CNN1, COL14A1, COL1A1, COL1A2, COL3A1, COL4A1, COL4A5, COL5A1, COL6A1, COL6A3, COLEC11, COPZ2, COXFA4, CRYAB, CSRP1, CST2, CTSC, CXCL2, CXCL8, CYB5A, CYP1B1, DBI, DDX39B, DES, DIO3, DLG1, DMKN, DPYSL3, DSTN, ECM1, EFEMP2, EGR1, ELK3, ELN, EMP2, ENAH, ENC1, EPB41L2, ERLEC1, EVL, F2R, FABP5, FAM114A1, FAP, FBLN2, FBLN5, FBXO32, FCGRT, FDPS, FIBIN, FKBP10, FMOD, FN1, FNDC1, FOS, FSTL3, FXYD6, GADD45B, GEM, GFPT2, GPC3, GPX4, GPX8, GSN, GXYLT2, H3-3A, H3-3B, HCFC1R1, HES1, HGF, HMGB2, HMGN3, HNRNPA1, HNRNPA2B1, HOPX, HSPB1, HTRA1, ID2, ID3, IER3, IFIT3, IFITM2, IGF1, IGFBP2, IGFBP3, IGFBP4, IGFBP7, IL32, IL6ST, INAFM1, INHBA, ITGB1, JTB, JUNB, KCNE5, KDELR3, KIAA1217, KLF2, KLHL4, LAMP5, LDHA, LDLR, LGR4, LIFR, LMCD1, LOX, LOXL1, LTBP1, LTBP2, LUM, MAP4, MARCKSL1, MDK, MEOX1, MEST, MFAP2, MFAP4, MGP, MGST1, MMP2, MMP23B, MOXD1, MRC2, MT1E, MT1G, MT1X, MT2A, MTUS1, MXRA5, MXRA8, MYH7, MYH9, MYL2, MYL3, MYL4, MYL7, MYL9, NEDD9, NEXN, NFIA, NFKB1, NID1, NINJ1, NNMT, NPPB, NPW, NR2F2, NRK, NRP2, NT5DC2, OGN, OSR1, P3H4, P4HA1, P4HA2, P4HA3, P4HB, PALLD, PAPPA, PBX1, PDE1A, PDLIM3, PDLIM7, PHLDA1, PIEZO2, PKM, PLAC9, PLCB1, PLCG2, PLD3, PLK2, PLOD2, PLS3, PLXDC2, PMEPA1, POLD4, POSTN, PPIA, PPIC, PRDX4, PRELP, PROS1, PRRX1, PRSS35, PTK7, PTN, QSOX1, RABAC1, RAI14, RARRES2, RBMS1, RCAN1, RCN3, REL, RNASE1, RRBP1, RUNX1, S100A13, S100A6, SAT1, SELENOM, SELENOP, SEMA3D, SEPTIN11, SERPINE1, SERPINE2, SFRP1, SKIL, SLC38A2, SLIT3, SLN, SNRPE, SOCS3, SPARC, SPARCL1, SPATS2L, SPHK1, SPON2, SPRY1, SQSTM1, SRPX, SRSF3, SSC5D, STAT3, STK17A, STK38L, STMN1, SULF2, TAGLN, TCF21, TENT5A, TFPI2, TGFB1, TGFBI, TGFBR3, THBS2, TIMP2, TIMP3, TMEM176B, TMSB4X, TNFAIP2, TNFAIP6, TNFRSF12A, TNFSF13B, TNNC1, TNNT2, TPM1, TPM2, TPM4, TRIM24, TSC22D1, TSPAN2, TTC3, TTN, TUBA1A, TUBA1B, TUBB, TWIST2, TXNDC5, TXNIP, TYMP, VCAN, VIM, VMP1, WNT4, WWTR1, YIPF5, ZEB1, ZEB2, ZFP36
Column: 41467_2023_43312_MOESM6_ESM.xlsx-FB1-Supplementary_Table_3_Differentially_expressed_genes_induced_in_HF_vs_control
Caption: COL1A1-positive and GFP-positive cells from the control and CI organoids (Fig. 6A, Supplementary Data **3**)  Supplementary Data 3

Genes (181): ABCA1, ABCA8, ABL2, ACTA2, ADAM12, ADAMTS1, ADAMTS6, ADD3, AGT, AHNAK, AKAP12, APLP2, ARHGEF40, ASPN, ATXN1, BGN, BNIP3, C11orf96, C1R, C7, CALM1, CEBPD, CFH, CILP, CILP2, CKM, CMYA5, CNN1, COL14A1, COL16A1, COL18A1, COL1A1, COL1A2, COL3A1, COL4A1, COL4A2, COL4A5, COL5A1, COL6A1, COL6A3, COL9A3, COLEC11, COXFA4, CRYBG3, CTSC, CXCL12, CXCL2, CYP1B1, DLG1, DPYSL3, DSTN, ELN, ENAH, ENC1, ENO1, ETS1, FAP, FARP1, FBLN2, FBXO32, FCGRT, FMNL3, FN1, FOS, GADD45B, GAPDH, GEM, GPC3, GXYLT2, H3-3B, HGF, HMCN1, HTRA1, IGF1, IGFBP2, IGFBP3, IL1R1, IL6ST, INHBA, ITGA1, JUNB, KIAA1217, KLF2, LDHA, LDLR, LGR4, LOX, LTBP1, LTBP2, MAP3K4, MAP4, MDK, MFAP2, MGP, MOXD1, MRC2, MT1E, MXRA5, MYBPC3, MYH7, MYL2, MYL3, MYL4, MYL7, NFIA, NID1, NNMT, NOTCH3, NOVA1, NPPB, NRK, NRP2, P4HA3, PALLD, PAPPA, PCOLCE, PDLIM3, PIEZO2, PLCB1, PLCG2, PLOD2, PLXDC2, PMEPA1, POSTN, PRELP, PROS1, PSD3, PTK7, PTN, PXDN, QSOX1, RBMS1, RBMS3, RHOBTB3, RRBP1, RUNX1, SAT1, SEMA3D, SEPTIN11, SERPINE1, SFRP1, SLC4A7, SLC7A2, SLIT3, SNX9, SOCS3, SPARC, SPARCL1, SPATS2L, SPHK1, SQSTM1, SRPX, SRPX2, SSC5D, STAT3, SULF2, SYNJ2, TAGLN, TANC2, TCF25, TENT5A, TFPI2, TGFBI, TGFBR3, THBS2, TIMP3, TMBIM4, TNNT2, TPM2, TSC22D1, TTN, TULP4, TYMP, UNC5B, VCAM1, VCAN, VIM, VMP1, ZBTB38, ZEB1, ZFP36
Column: 41467_2023_43312_MOESM6_ESM.xlsx-FB2-Supplementary_Table_3_Differentially_expressed_genes_induced_in_HF_vs_control
Caption: COL1A1-positive and GFP-positive cells from the control and CI organoids (Fig. 6A, Supplementary Data **3**)  Supplementary Data 3

Genes (65): ADAMTS6, AKAP12, ASPN, C11orf96, C7, CDH11, CERCAM, CILP, CILP2, COL1A1, COL1A2, COL21A1, COL3A1, COL4A1, COL4A2, COL5A1, COL6A3, DSTN, EFEMP1, ENPP1, EPS8, FAP, FKBP10, FN1, FNDC1, GOLGB1, GPC3, IGF1, IGFBP2, IGFBP5, INHBA, ITGB1, KIAA1217, LDHA, MGP, MIF, MRC2, MXRA5, MYBPC3, NPM1, NPPB, NRP2, P4HA1, PALLD, PLD3, PLOD2, PMEPA1, POSTN, PTK7, PXDN, QSOX1, RRBP1, RUNX1, SFRP1, SKIL, SLC16A3, SPARCL1, SRPX, SRPX2, SSC5D, SULF2, TIMP3, TNC, VCAN, ZFP36
Column: 41467_2023_43312_MOESM6_ESM.xlsx-FB3-Supplementary_Table_3_Differentially_expressed_genes_induced_in_HF_vs_control
Caption: COL1A1-positive and GFP-positive cells from the control and CI organoids (Fig. 6A, Supplementary Data **3**)  Supplementary Data 3

Paper: PMC10713677 (part 2 of 3)
